Gene lists read by software from the paper's tables and supplementary files (Rummagene). Names were converted to human gene symbols, whatever the organism studied; row order is not kept.

Genes (5): TLR3, TLR4, TLR7, TLR5, TLR9
Column: 5_2019_Article_540.nxml--TLR_type
Caption: stimulate antigen-presenting cells, when applied topically with antigen as a vaccine (Li et al. **2**)  TLRs ligands (agonists) in cancer immunotherapyTLR7/TLR8TLR7TLR9TLR5TLR3TLR4

Paper: PMC6509067
